Source: Rummagene, which extracts columns of genes from supplementary tables. Genes are given as human symbols even where the study used another organism, and not in the table's order.

Genes (5): AKR1C4, DMXL2, PDE11A, RAB3GAP2, RIPK4
Column: medi-102-e36727.nxml--Gene
Caption: diseases-related genes and diabetes-related genes. A total of 391 candidate genes were selected (Table S**2**)  Mutations found in high-throughput sequencingCYP17A1PDE11ARIPK4AKR1C4RAB3GAP2LIPEDMXL2

Paper: PMC10754554
